Gene lists read by software from the paper's tables and supplementary files (Rummagene). Names were converted to human gene symbols, whatever the organism studied; row order is not kept.

Genes (5): C6 C4A C3 C5 C2
Column: 192_2022_Article_5425.pdf-2-Table_2_Clinician_characteristics

Paper: PMC10287803
